Source: Rummagene, which extracts columns of genes from supplementary tables. Genes are given as human symbols even where the study used another organism, and not in the table's order.

Genes (1000): AAAS AAK1 AAMDC ABCA1 ABCA2 ABCF1 ABI1 ABI2 ABL2 ABR ACACA ACAP2 ACBD5 ACE ACLY ACOT1 ACSS2 ACTG1 ADAD2 ADCY9 ADD1 ADD2 ADH5 AFAP1 AGAP2 AGFG1 AHI1 AHSG AIFM2 AJM1 AKAP5 AKT1 AKT3 ALDOA ALDOC ALS2 AMER2 AMOT AMPD2 AMPH ANK1 ANK2 ANK3 ANLN ANO8 AP1G1 AP1S1 AP2A1 AP3B1 AP3B2 AP3D1 AP4E1 APBA1 APBA2 APBB1 APC APC2 API5 APLP2 APOE AQP4 ARAF ARAP1 ARFGEF1 ARFGEF2 ARRB1 ASAP1 ASAP2 ASPH ASTN1 ATAD1 ATCAY ATG2A ATG2B ATG9A ATN1 ATRX ATXN2 AVL9 BAD BAG3 BAG6 BASP1 BAZ1B BAZ2A BCAS1 BCAS3 BCR BIN1 BMPR2 BNIP2 BNIP3 BOLA1 BRAF BRAP BRD3 BRD4 BRD9 BRSK1 BRSK2 BSCL2 BSDC1 BSN BTAF1 C2CD5 C9orf78 CAAP1 CADM1 CADM2 CADM3 CADM4 CALB2 CALM2 CAMKV CAMLG CAND1 CAP1 CAP2 CASC3 CBARP CBX2 CBX3 CBX4 CBX5 CCAR2 CCDC6 CCDC88A CCDC88C CCM2 CCNK CCNL1 CCNY CCSAP CCZ1 CD44 CDC26 CDC42BPA CDC42BPB CDC42EP1 CDC42EP4 CDH11 CDK12 CDK14 CDK16 CDK18 CDKL5 CDS1 CDS2 CENPU CEP76 CETN2 CHD4 CHD5 CHGB CHMP3 CHMP6 CHMP7 CIC CKAP5 CLBA1 CLCC1 CLCN6 CLIC6 CLIP2 CLIP3 CLMN CLVS1 CLVS2 CMTR1 CNOT3 CNR1 COIL COMT COPA COPE CORO7 COTL1 CPLX2 CPNE5 CPNE6 CRBN CRK CRKL CSDE1 CSN3 CSRP1 CSTF3 CTR9 CUL9 CWC22 CYS1 CYTH3 DAAM1 DAAM2 DAB1 DACT3 DAPK3 DBP DCAF6 DCAF8 DCC DCLK1 DCLK2 DCTN1 DDX20 DDX21 DDX24 DDX42 DDX46 DDX54 DDX55 DEK DENR DGKB DGKG DHX30 DHX57 DKC1 DLG1 DLG2 DLG3 DLG4 DMD DMWD DMXL1 DMXL2 DNAL1 DNM1L DNPEP DOC2B DOCK4 DOCK7 DOCK9 DOP1A DPP9 DTD1 DZIP3 EAF1 EDC3 EDC4 EEF1B2 EEF1D EFHD2 EFL1 EFR3A EFR3B EGR4 EHBP1 EHD1 EHD2 EHD3 EIF3B EIF3C EIF3G ELFN1 ELMO1 ELMO2 ENAH ENSA EPHB2 EPN1 EPN2 EPS15 ERC2 ERCC4 EVL EXOC8 FARP1 FAT4 FBXO2 FBXO4 FBXO41 FEZ1 FGD1 FGFR3 FLCN FMN2 FMNL1 FMNL2 FNBP1 FOXK1 FRMD6 FRY FSCN1 FUS FXR2 FXYD1 FYCO1 FYN G3BP1 G3BP2 GAB2 GAK GAS7 GCFC2 GFAP GFPT1 GGCT GIT1 GIT2 GNAO1 GNL1 GPHN GPKOW GPM6A GPM6B GPN1 GPRASP1 GPRIN3 GPSM1 GRID2 GRIK1 GRIK4 GRIK5 GRIN1 GRIP1 GRK5 GRM1 GRM2 GRM3 GRM5 GRM7 GSK3A GSK3B GYS1 HABP4 HACD3 HCFC1 HCN1 HCN2 HCN3 HDAC1 HDAC2 HDAC5 HDGF HECW1 HECW2 HERC2 HGSNAT HID1 HINT1 HIP1 HK1 HMGA1 HMGN1 HMGN5 HNRNPC HNRNPD HNRNPK HNRNPL HNRNPU HOOK3 HPCA HRH3 HSPB1 HTT HUWE1 IGF2R IGFN1 ILDR2 ILF3 IMPA1 INF2 INTS12 IRS2 ISCU ITGAM ITPR1 ITSN1 IWS1 JMY JPH1 JPH3 KALRN KAT7 KCNA2 KCNA4 KCNA6 KCNB1 KCNC1 KCND2 KCND3 KCNF1 KCNH2 KCNH7 KCNJ3 KCNJ6 KCNK1 KCNQ2 KCNQ3 KCNT1 KCTD4 KCTD8 KDM1A KHSRP KIAA1217 KIF1A KIF1B KIF3B KIF5C KIFAP3 KLC1 KLC2 KMT2D KNDC1 KSR1 KSR2 L1CAM LARP1 LARP7 LAT2 LDHB LDHC LEO1 LIMA1 LIMK1 LIN7A LMNA LMNB2 LMTK1 LMTK2 LMTK3 LPIN2 LRFN1 LRFN4 LRP4 LRRC7 LUZP1 LYST MACF1 MADD MAG MAGI1 MAGI2 MAGI3 MAP1A MAP1B MAP1S MAP4 MAP6 MAP7 MAP9 MAPK8IP3 MAPT MARK1 MARK2 MARK3 MARK4 MAST1 MAST3 MAST4 MATR3 MBP MCF2L MCRS1 MCTP1 MECP2 MED14 MEF2A MEF2C MEF2D MEN1 MFF MFSD6 MGLL MIB2 MID2 MIDN MIEF1 MINK1 MLC1 MLF2 MLIP MOBP MON1A MPP2 MPP3 MPRIP MRTFB MT-CO2 MTA3 MTCH1 MTCL3 MTDH MTMR1 MTMR2 MTMR3 MTMR7 MTPN MTUS2 MXRA7 MYH10 MYH11 MYH14 MYH9 MYLK MYO5A MYO9A MYO9B N4BP1 NAA15 NACAD NALCN NAV1 NBEA NCAM1 NCAM2 NCDN NCKAP1 NCOA1 NCOA5 NCOA7 NCOR1 NCOR2 NDEL1 NDRG1 NDRG2 NDRG3 NDRG4 NEDD4 NEFH NEFL NEFM NEK1 NEK3 NELFB NELFE NEO1 NEXN NF1 NFASC NFIA NFIX NGEF NHEJ1 NICN1 NID2 NISCH NLRC5 NMT1 NMT2 NOL4 NOLC1 NOP56 NOP58 NOS1 NOS1AP NOVA1 NPDC1 NPM1 NR3C2 NRBP1 NRBP2 NRCAM NRDC NSF NSMF NSUN2 NT5C3A NTRK2 NTRK3 NUCB1 NUCKS1 NUDC NUFIP2 NUMA1 NUMBL NUP62 NUP98 NVL NWD2 NYAP2 OGA OSBP OSBP2 OSTF1 OTUB1 OTUD4 OXR1 OXSR1 PACS1 PACS2 PAK1 PAK2 PAK3 PAK4 PAK5 PAK6 PALLD PALM PALM2AKAP2 PALM3 PALMD PALS1 PANK4 PANX2 PARD3B PBRM1 PCDH8 PCLO PCSK1 PDCD4 PDCD5 PDE1B PDE1C PDE2A PDE4A PDE4D PDE8A PDIA6 PDPK1 PDS5B PDZD4 PDZD8 PEA15 PEAK1 PEBP1 PEX14 PEX19 PEX5L PGAM1 PGK1 PGM1 PHF2 PHF24 PHRF1 PI4KA PI4KB PJA1 PKD2 PKN1 PKP4 PLCB1 PLCD1 PLCD3 PLCG1 PLCH1 PLCH2 PLCL1 PLCL2 PLEC PLIN1 PLPP7 PML PMM1 PNISR PNKD PNPO POGZ PPIG PPIP5K1 PPIP5K2 PPM1E PPM1H PPME1 PPP1R12A PPP1R12B PPP1R2 PPP4R2 PPP4R4 PPP6R1 PPP6R2 PPP6R3 PREX1 PRKAG2 PRKRA PROX1 PRPF3 PRR12 PRRT2 PRRT3 PSD PSD3 PSIP1 PSMD1 PSMD2 PSMD4 PTBP2 PTBP3 PTK2B PTPRA PTPRC PTPRD PTPRN PTPRR PTS PUM1 PUM2 PURA PURB PWP1 RAB10 RAB3A RAB3B RAB3C RAB8A RABL6 RAC1 RAF1 RALY RAN RAP2B RASA3 RBBP6 RBL1 RBM14 RBM15 RBM17 RBM25 RBM26 RBM33 RBM39 RBM8A RBP1 RBP2 RCOR3 REEP1 REEP2 RELL2 REM2 REPS1 REPS2 RER1 RGS10 RGS12 RGS14 RGS19 RGS3 RGS7 RIC8A RIMS1 RIMS2 RIMS3 RIN1 RMDN3 RNF14 RNF20 ROCK2 RPAP3 RPRD2 RPTOR RRAGC RRAS2 RRP12 RTN1 RTN3 RTN4 RUFY3 RYR2 S1PR1 SAAL1 SACS SAFB SASH1 SATB2 SBF1 SCAF8 SCG2 SCG3 SCN2A SCN2B SCRIB SCRN1 SDK2 SEC62 SEPTIN4 SEPTIN5 SEPTIN7 SEPTIN9 SET SF3A1 SFR1 SGIP1 SGPP1 SGSM1 SGTA SH2B2 SH2D5 SHF SIK3 SIN3A SIPA1 SIRPA SLC1A4 SLC30A3 SLC31A2 SLC32A1 SLC43A2 SLK SLMAP SLTM SMC3 SMCR8 SNAP91 SNED1 SNIP1 SNN SNPH SNRK SNTA1 SNTB2 SNX12 SNX16 SNX17 SNX27 SON SOS1 SOX13 SPAG1 SPAG9 SPART SPECC1 SPECC1L SPEG SPTBN1 SRP14 SRPK1 SRPK2 SRPK3 SRR SRRM1 SRRM2 SRRT SRSF1 SRSF2 SRSF6 SRSF7 SSH2 SSRP1 STAC2 STAM STIM1 STIM2 STK11 STK26 STK39 STK4 STMN1 STMN2 STMN3 STRN STRN3 STRN4 STT3B STUB1 STX17 STX1A STX1B STX4 STX7 SUGP1 SUGP2 SUPT6H SV2A SV2B SYN1 SYN2 SYN3 SYNE1 SYNJ1 SYNPO SYNRG SYT1 SYT2 SYT5 SYT7 SYTL2 TACC1 TACC2 TADA2A TAMALIN TANC1 TANC2 TAOK1 TAOK3 TAPT1 TBCEL TBCK TCEA1 TCF20 TCF4 TDRD3 TENM2 TEX2 THOC2 THY1 TIAM1 TIAM2 TJP2 TLE3 TLN1 TLN2 TMCC1 TMCC2 TMF1 TMOD2 TMX1 TMX4 TNIK TNIP1 TOE1 TOP2B TPD52L2 TPM3 TPPP TPRG1L TRA2B TRAF7 TRIM2 TRIM28 TRIM3 TRIM9 TRIO TRIP12 TRPM4 TRPV2 TSC2 TTBK1 TTBK2 TTC1 TTC3 TTC7B TTC9B TTYH1 TULP3 TUSC1 TUSC2 TWF1 TYRO3 U2AF2 UBA1 UBAP1 UBC UBE2O UBE3B UBE4B UBL3 UBQLN2 UBR4 UBR5 UBXN1 UBXN6 UCHL1 UCKL1 UEVLD UHRF2 UNC80 USO1 USP9X VAMP2 VAMP4 VAPB VAT1L VCAM1 VCAN VCL VDAC1 VPS35 VPS4B VPS50 VPS51 VPS53 WAPL WASL WDFY1 WDFY3 WDR11 WDR20 WDR26 WDR33 WDR37 WDR4 WDR41 WDR44 WDR48 WDR59 WDR7 WDR77 WDTC1 WFS1 WIPF2 WIPF3 WIPI2 WNK1 WNK2 WNK3 WWC1 WWP2 XRCC6 YAP1 ZC3H8 ZEB2 ZFP91 ZFR ZFYVE19 ZHX1 ZMYM3 ZNRF2 ZYX ZZEF1
Column: mmc3.xlsx-MixedSex-ProteinName; mmc3.xlsx-Female-ProteinName; mmc3.xlsx-Male-ProteinName; mmc3.xlsx-SexDif-ProteinName; mmc3.xlsx-3_Month-ProteinName; and 2 more

Genes (1136): AAK1 ABCB7 ABCD3 ABCE1 ABCF1 ABHD6 ABI1 ABI2 ABR ACACA ACAD8 ACAD9 ACADL ACADM ACAP2 ACAT1 ACBD6 ACLY ACOT2 ACOT7 ACOT9 ACOX1 ACSF2 ACSL1 ACSL3 ACSL6 ACSS2 ACTC1 ACTG1 ACTN1 ACTN2 ACTN4 ACYP1 ACYP2 ADAP2 ADCY9 ADD1 ADD2 ADH5 ADK ADPRH ADRM1 AGAP2 AGAP3 AGFG1 AGK AGRN AHCY AHSA1 AIFM1 AIMP1 AIMP2 AIP AJM1 AKAP5 ALCAM ALDH2 ALDH5A1 ALDOA ALDOC ALG2 ALYREF AMPD2 AMPH ANK2 ANK3 ANLN ANXA11 ANXA3 ANXA5 ANXA6 ANXA7 AP1B1 AP1G1 AP1M1 AP1S1 AP2A1 AP2A2 AP2B1 AP2M1 AP2S1 AP3B2 AP3D1 AP3M2 AP3S1 APBA1 APBA2 APBB1 APEX1 API5 APMAP APOBEC3H APOE APOO AQP4 ARAF ARCN1 ARF1 ARF5 ARF6 ARL15 ARL3 ARL6IP5 ARMC1 ARMC6 ARPC2 ARPC3 ARPC4 ARPC5 ARRB1 ARSB ASAH1 ASAP1 ASAP2 ASNS ASPA ASPH ASTN1 ATAD1 ATCAY ATG7 ATOX1 ATP5F1E ATP5MG ATP5PD ATP5PF ATP5PO ATP6V0A1 ATP6V0C ATP6V1D ATP6V1F ATP9A ATXN10 BAG5 BASP1 BAX BCAM BCAS1 BCAS3 BCAT1 BDH1 BIN1 BLMH BOLA1 BPHL BPNT1 BRK1 BRSK1 BRSK2 BSN BTAF1 BUB3 BZW1 C12orf57 C1QB C1QBP C1QC C6orf58 CADM1 CADM2 CADM3 CADM4 CALB1 CALB2 CALM3 CALR CAMKV CAND1 CAP1 CAP2 CAPZB CBR1 CBR3 CBS CBX1 CBX3 CBX5 CCAR2 CCN6 CCNY CCSAP CCT6A CD47 CD81 CD82 CD9 CDC37 CDC42 CDC42BPB CDC42EP4 CDIPT CDK5 CDS2 CDV3 CELF2 CENPV CHCHD4 CHGB CHKB CHMP5 CHMP6 CHP1 CHTOP CISD1 CISD2 CKAP4 CLIC4 CLINT1 CLIP2 CLMN CLPP CLVS1 CLYBL CMC1 CNDP2 CNIH2 CNN3 CNPY2 CNTN1 CNTN2 COA6 COMT COPB1 COPG1 COPG2 COPS4 COPS5 COPS6 COPS7A COPZ1 COQ8A COQ9 CORO7 COTL1 COX17 COX5A COX5B CPLX1 CPLX2 CPLX3 CPNE4 CPNE6 CPNE7 CPSF6 CPT1A CPT1C CRIP2 CRK CRYAB CRYM CSDE1 CSN2 CSN3 CSNK2B CSPG5 CSRP1 CSTF2 CTBP1 CUL1 CUL2 CUL3 CUL4B CUTA CYB5B CYCS CYRIA CYRIB DBNL DCAF7 DCAKD DCLK1 DCLK2 DCPS DCTN1 DCTN2 DCTN4 DDAH1 DDAH2 DDB1 DDI2 DDOST DDX1 DDX17 DDX3X DDX5 DDX6 DECR1 DEGS1 DENR DGKB DGKG DGKZ DHRS1 DHRS4 DHX15 DHX9 DIP2B DLD DLG1 DLG2 DLG3 DLG4 DMXL2 DNAL1 DNM1L DNM2 DNPEP DOCK4 DOCK9 DPP10 DPP3 DPP6 DPP9 DRG1 DRG2 DTNA DUS3L ECI1 ECI2 EEA1 EEF1A1 EEF1D EEF2 EFHD2 EFR3B EHD1 EHD3 EIF1 EIF3A EIF3B EIF3C EIF3D EIF3E EIF3H EIF3K EIF3L EIPR1 ELAVL1 ELMO2 ELOB ELOC ELP1 EMC1 EMC2 ENAH ENPP6 ENSA EPDR1 EPHA4 EPN1 EPN2 EPS15 ERC2 ERH ERI3 ERP29 ERP44 ESYT1 ESYT2 ETFA ETFB ETHE1 EWSR1 EXOC2 EXOC3 EXOC7 EXOC8 EXOG FAAH FABP5 FAF2 FAS FBXO2 FBXO41 FDPS FGF1 FGF12 FHL1 FIS1 FKBP2 FKBP3 FKBP4 FKBP5 FKBP8 FLNA FLOT1 FLOT2 FMN2 FNBP1 FNTA FSCN1 FSD1 FUBP1 FUS FXYD1 FXYD6 FXYD7 G3BP1 G3BP2 G6PD GAA GAK GANAB GAS7 GCAT GCDH GCSH GDAP1 GDPD1 GET3 GET4 GFAP GGCT GGT7 GIPC1 GIT1 GLOD4 GLRX3 GLRX5 GLTP GMDS GMFB GMPR GNA11 GNA13 GNAI1 GNAI2 GNAI3 GNAO1 GNAQ GNAS GNAZ GNB5 GNL1 GPC1 GPC4 GPD1L GPD2 GPHN GPM6A GPM6B GPX4 GRB2 GRHPR GRIA1 GRIA2 GRIA4 GRIK1 GRIK4 GRIK5 GRIN1 GRM2 GRM3 GRM5 GRN GSK3A GSK3B GSTA4 GSTK1 GSTM1 GSTM5 GSTP1 GSTZ1 GSX1 H1-0 H2AC25 H2AX H2AZ1 HACD3 HACL2 HADHA HADHB HAGH HARS1 HCN1 HCN2 HDAC2 HDGF HDHD2 HDHD3 HEBP1 HEXB HGS HIBCH HINT2 HINT3 HK1 HM13 HMGA1 HMGB1 HMGCL HMOX2 HNMT HNRNPC HNRNPD HNRNPF HNRNPK HNRNPL HNRNPM HNRNPU HOOK3 HPCA HPRT1 HSBP1 HSD17B10 HSPA9 HSPB8 HTT HYOU1 ICAM5 IDE IDH3A IDI1 IGSF8 ILF2 ILF3 IMPA1 IPO4 IPO5 IPO7 IPO9 ISCA1 ISOC1 ITM2B ITPA ITPKA ITPR1 ITSN1 IVD KALRN KCNA1 KCNA2 KHSRP KIAA1217 KIF1A KIF2A KIFAP3 KIFBP KIT KLC1 KPNB1 KSR1 KTN1 L1CAM LAMB2 LAMC1 LAMP1 LASP1 LAT2 LDHA LDHB LETM1 LGI1 LIN7A LIN7C LMAN2 LMNA LMNB1 LMNB2 LRP1 LRRC7 LSAMP LSM3 LXN LY6E LY6H LYNX1 MACF1 MADD MAG MAL2 MANF MAP1A MAP1B MAP1S MAP6 MAPT MARK1 MARK2 MAT2B MATK MATR3 MBP MCAT MCCC1 MCCC2 MCTS1 MCU MECP2 MECR MEGF9 MEMO1 MFF MGLL MGST3 MICOS13 MICU1 MICU3 MIEN1 MIF MINK1 MLC1 MLEC MOB4 MOG MPC1 MPC2 MPI MPP2 MPP3 MSRA MT-ATP8 MT-CO2 MTAP MTARC2 MTCH1 MTCH2 MTCL3 MTDH MTFP1 MTOR MTPN MTX1 MTX2 MYADM MYEF2 MYH10 MYH9 MYL6 MYO1D MYO5A MYO6 NAGK NAMPT NBEA NCALD NCAM1 NCAM2 NCAN NCDN NCEH1 NCKAP1 NCS1 NDE1 NDRG1 NDRG2 NDRG3 NEBL NEDD4 NEFH NEFL NEFM NEGR1 NEO1 NF1 NFASC NFU1 NGEF NID1 NISCH NIT1 NLGN2 NME1 NMT1 NMT2 NOL3 NOLC1 NOMO1 NONO NOP56 NOVA1 NPLOC4 NPM1 NPTN NPTX1 NPTXR NRCAM NRN1 NRP1 NSF NSMF NT5C NT5M NTM NTRK2 NUCB1 NUCKS1 NUDC NUDT21 NUDT3 NUMA1 NUMBL NUTF2 OGA OGT OLA1 OLFM1 OMG OPA1 OPLAH OSBP OTUB1 OXR1 OXSR1 P4HB PABPC1 PACS1 PADI2 PAFAH1B1 PAIP1 PAK1 PAK3 PALM PALM2AKAP2 PARK7 PCBP1 PCBP2 PCBP3 PCCA PCCB PCLO PCP4 PDCD5 PDCD6 PDE1A PDE1B PDE2A PDE6D PDIA3 PDIA4 PDIA6 PDK1 PDK2 PDK3 PDXK PEA15 PEBP1 PEF1 PELO PEPD PEX5L PFDN1 PFDN2 PFDN5 PFDN6 PGAM1 PGAP1 PGBD5 PGK1 PGM1 PGP PHB1 PHB2 PHF24 PHF5A PHGDH PHPT1 PI4KA PICK1 PIN1 PKP4 PLCB1 PLCH2 PLCL1 PLCL2 PLEC PLLP PLPP3 PMPCB PPIA PPIB PPID PPIH PPM1A PPM1E PPM1H PPME1 PPP1CA PPP1CB PPP1R3A PPP2R1A PPP5C PPP6R3 PPT1 PRDX1 PRDX2 PRDX3 PRDX5 PRDX6 PRMT1 PRPF19 PRPS1 PRRC1 PRRT1 PRRT2 PSD PSD3 PSIP1 PSMD1 PSMD2 PSMD3 PSMD4 PSMD5 PSMD7 PSMD9 PSME1 PSME2 PSPC1 PTBP1 PTBP2 PTGDS PTGR2 PTGR3 PTH2 PTK2 PTK2B PTMA PTPA PTPRA PTPRD PTPRS PTS PUF60 PURA PURB PYCR2 PYGB PYGM QDPR RAB10 RAB12 RAB14 RAB18 RAB1A RAB1B RAB21 RAB23 RAB2A RAB35 RAB3A RAB3B RAB3C RAB4A RAB4B RAB5A RAB5B RAB5C RAB6A RAB6B RAB7A RAB8A RAB8B RABL6 RAC1 RALA RALB RALY RAN RAP1A RAP1B RAP2A RAP2B RASA3 RBBP4 RBBP9 RBM39 RBM8A RCN2 RDH14 REEP2 RELCH RFTN2 RGS10 RGS11 RGS7 RGS7BP RHEB RHOA RHOB RHOG RHOT1 RIDA RIMS1 RLBP1 RMDN3 RMND1 RNF14 RNPS1 ROCK2 ROGDI ROMO1 RPL14 RPN1 RPN2 RTCB RTN1 RTN3 RTN4 RUFY3 RYR2 SACM1L SAE1 SAFB SAMM50 SAR1A SAR1B SARNP SBF1 SCAI SCFD1 SCG2 SCN2A SCN2B SCP2 SCRN1 SCRN3 SDHB SEC13 SELENOF SEPTIN3 SEPTIN4 SEPTIN5 SEPTIN6 SEPTIN8 SEPTIN9 SET SF3A1 SF3A3 SF3B1 SFPQ SFXN1 SFXN3 SFXN5 SGIP1 SGTA SGTB SIK3 SIRPA SKIC8 SKP1 SLC12A7 SLC1A4 SLC25A10 SLC30A1 SLC30A3 SLC32A1 SLC43A2 SLC44A1 SLC44A2 SMAP1 SNAP91 SND1 SNPH SNRPA SNRPD1 SNRPD2 SNRPD3 SNTA1 SNX1 SNX12 SNX2 SNX27 SNX3 SNX4 SNX6 SORBS3 SPAG1 SPCS1 SPECC1 SPTBN1 SRC SRP19 SRP54 SRP68 SRPK2 SRR SRRT SRSF1 SRSF3 SRSF4 SRSF7 SSBP1 SSRP1 STAM STIP1 STRAP STRN STRN3 STRN4 STT3B STUB1 STUM STX12 STX16 STX1A STX1B STX6 SULT4A1 SUMO2 SURF4 SV2A SV2B SYK SYN1 SYN2 SYNC SYNE1 SYNJ1 SYNPO SYNPR SYPL1 SYT1 SYT2 SYT7 TACO1 TBCA TECR TFRC THOP1 THY1 TIAL1 TIMM10 TIMM13 TIMM22 TIMM23 TIMM44 TIMM50 TIMM9 TIPRL TJP2 TKT TLN1 TLN2 TMED2 TMED9 TMOD2 TMX2 TNPO1 TNPO3 TNS2 TOM1 TOMM20 TOMM22 TOMM34 TPD52L2 TPM1 TPM3 TPM4 TPP2 TPPP TPPP3 TPRG1L TPT1 TRAP1 TRIM2 TRIM28 TRIM9 TRIO TSFM TSN TSPAN2 TSR2 TTC7B TTYH1 TTYH3 TUFM TWF1 TWF2 TXNL1 TXNRD1 TXNRD2 TYRP1 U2AF2 UBA1 UBA3 UBA5 UBA6 UBE2I UBE2M UBE2N UBE2O UBE3A UBL4A UBL5 UBR4 UBXN6 UCHL1 UCHL3 UFM1 UPF1 UQCC2 UQCR10 UQCRB UQCRC1 UQCRC2 UQCRH UQCRQ USP9X VAC14 VAMP1 VAMP2 VAPA VAPB VAT1 VAT1L VBP1 VCAN VCL VDAC1 VDAC2 VDAC3 VPS16 VPS35 VPS4A VPS53 VTA1 VTI1B WASF1 WASF3 WBP2 WDR1 WDR13 WDR37 WDR44 WDR48 WDR7 WDR77 WFS1 WIPF3 WNK2 XPO1 XPO7 YKT6 ZER1 ZFR ZNRD2
Column: mmc5.xlsx-3_Month-Name

Genes (1193): AAK1 ABCB7 ABCD2 ABCD3 ABCE1 ABCF1 ABHD6 ABI1 ABI2 ABL2 ABR ACAA1 ACAD8 ACAD9 ACADL ACADM ACAT1 ACLY ACOT7 ACOT9 ACOX1 ACSF2 ACSL1 ACSL3 ACSL4 ACSL6 ACSS2 ACTB ACTC1 ACTN1 ACTN4 ACYP1 ACYP2 ADAP2 ADCY9 ADD1 ADD2 ADH5 ADK ADPRH ADRM1 AGAP2 AGAP3 AGFG1 AGK AGRN AHCY AHSA1 AIFM1 AIMP1 AIMP2 AIP AJM1 AKAP5 AKT1 ALCAM ALDH2 ALDH5A1 ALDOA ALDOC ALG2 ALYREF AMPH ANK2 ANK3 ANLN ANXA11 ANXA2 ANXA5 ANXA6 ANXA7 AP1B1 AP1G1 AP1M1 AP1S1 AP2A1 AP2A2 AP2B1 AP2M1 AP2S1 AP3B2 AP3D1 AP3M2 AP3S1 APBA1 APEX1 API5 APLP1 APMAP APOBEC3H APOE APOO AQP4 ARAF ARCN1 ARF4 ARF5 ARF6 ARL15 ARL3 ARL6 ARL6IP5 ARL8B ARMC1 ARPC2 ARPC3 ARPC4 ARPC5 ARRB1 ARSA ASAH1 ASAP1 ASAP2 ASPA ASPH ASTN1 ATAD1 ATCAY ATE1 ATG3 ATG7 ATOX1 ATP5F1E ATP5ME ATP5MG ATP5PD ATP5PF ATP5PO ATP6AP2 ATP6V0A1 ATP6V0C ATP6V1D ATP6V1F ATXN10 AVL9 BAD BAG5 BAG6 BASP1 BAX BCAM BCAS1 BCAT1 BCL7A BDH1 BIN1 BLMH BOLA1 BPHL BPNT1 BRK1 BRSK1 BRSK2 BSN BTAF1 BUB3 BZW1 C12orf57 C1QB C1QBP C6orf58 CAB39 CADM1 CADM2 CADM3 CADM4 CALB1 CALB2 CALM1 CALR CALU CAMKV CAND1 CAP1 CAP2 CAPS2 CAPZB CBR1 CBR3 CBR4 CBX1 CBX3 CCAR2 CCDC51 CCN6 CCNY CCSAP CCT6A CD47 CD81 CD82 CD9 CDC37 CDC42 CDIPT CDK5 CDKL5 CDS2 CDV3 CELF2 CENPV CETN2 CHCHD4 CHD4 CHGB CHKB CHMP5 CHMP6 CHMP7 CHTOP CIRBP CISD1 CKAP4 CKAP5 CLIC4 CLIC6 CLINT1 CLIP1 CLIP2 CLPP CLVS1 CLYBL CMBL CMC1 CNBP CNDP2 CNIH2 CNN3 CNPY2 CNTFR CNTN1 CNTN2 COA6 COASY COPA COPB1 COPB2 COPE COPS4 COPS5 COPS6 COPS7A COPS8 COPZ1 COQ3 COQ9 CORO7 COTL1 COX5A COX5B COX6C CPLX1 CPLX2 CPNE2 CPNE4 CPNE6 CPNE7 CPT1A CPT1C CRIP2 CRK CRKL CRTC1 CRYAB CRYM CSDE1 CSE1L CSN2 CSN3 CSNK2B CSPG5 CSRP1 CTBP1 CTBP2 CUL2 CUL3 CUL4B CUL5 CUTA CYB5A CYB5B CYCS CYRIA CYRIB CYTH3 DBNL DCAKD DCLK1 DCLK2 DCPS DCTN1 DCTN2 DCTN3 DCTN4 DCUN1D1 DDAH1 DDAH2 DDB1 DDI2 DDOST DDX1 DDX17 DDX3X DDX5 DDX6 DECR1 DENR DGKB DGKG DGKZ DHRS1 DHRS4 DHX15 DHX9 DIP2B DLD DLG1 DLG2 DLG3 DLG4 DMXL2 DNAL1 DNM1L DNM2 DNPEP DOCK4 DOCK9 DPP10 DPP3 DPP6 DPY30 DRG2 DTD1 DTNA DUS3L ECI1 ECI2 EEA1 EEF1A1 EEF1B2 EEF1D EEF1G EEF2 EFHD2 EFR3B EHD1 EHD3 EIF1 EIF2A EIF3A EIF3B EIF3C EIF3D EIF3E EIF3G EIF3H EIF3I EIF3K EIF3L EIPR1 ELAVL1 ELMO2 ELOC EMC2 ENAH ENPP6 ENSA EPDR1 EPHA4 EPN1 EPN2 ERC2 ERH ERI3 ERP29 ERP44 ETFA ETFB ETHE1 EVL EWSR1 EXOC2 EXOC3 EXOC4 EXOC7 EXOG FAAH FABP5 FABP7 FAHD1 FAIM2 FARP1 FAS FBXO2 FBXO41 FDPS FGF12 FHL1 FIS1 FKBP2 FKBP3 FKBP4 FKBP8 FLNA FLOT1 FLOT2 FMN2 FN3K FNTA FSCN1 FSD1 FUBP1 FUS FXYD1 FXYD6 FXYD7 G3BP1 G3BP2 G6PD GAA GANAB GAS7 GCDH GCSH GDAP1 GET3 GET4 GFAP GFM1 GFRA1 GGA1 GGCT GGT7 GIT1 GLOD4 GLRX3 GLRX5 GLTP GMFB GMPPB GMPR GNA11 GNA13 GNAI1 GNAI2 GNAI3 GNAO1 GNAQ GNAS GNAZ GNB5 GNL1 GPC1 GPD1L GPD2 GPHN GPM6A GPM6B GPX1 GPX4 GRB2 GRHPR GRIA1 GRIA2 GRIA3 GRIA4 GRIK1 GRIK4 GRIK5 GRIN1 GRM2 GRM3 GRM5 GRM7 GRN GSK3A GSK3B GSTA4 GSTK1 GSTM1 GSTM5 GSTP1 GSTZ1 GSX1 H1-0 H2AC25 H2AZ1 HACD3 HADHA HADHB HAGH HARS1 HCN1 HDAC6 HDGF HDHD2 HEBP1 HEXB HGS HIBCH HINT1 HINT2 HIP1R HK1 HM13 HMGB1 HMOX2 HNRNPC HNRNPD HNRNPK HNRNPL HNRNPM HNRNPU HOOK3 HPCA HPRT1 HSBP1 HSD17B10 HSDL1 HSPA9 HTT HUWE1 HYOU1 ICAM5 IDH3A IDI1 IGSF8 ILF2 ILF3 IMPA1 IPO4 IPO5 IPO7 IPO9 IRGQ ISCA1 ITM2B ITPA ITPKA ITPR1 ITSN1 IVD JAM3 JPH1 KALRN KCNA1 KCNA2 KCND2 KHSRP KIAA1217 KIF1A KIF2A KIF3A KIF5B KIF5C KIFAP3 KIFBP KIT KLC1 KLC2 KPNB1 KTN1 L1CAM LAMB2 LAMC1 LASP1 LAT2 LDAH LDHA LDHB LETM1 LGI1 LIN7A LIN7C LMAN2 LMNA LMNB1 LMNB2 LRP1 LRRC7 LSAMP LSM12 LXN LY6E LY6H LYNX1 MACF1 MADD MAG MAL2 MANF MAP1A MAP1B MAP1S MAP4 MAP6 MAP7 MAPK8IP3 MAPT MARK1 MARK2 MARK3 MAT2B MATK MATR3 MBOAT7 MBP MCCC1 MCCC2 MCTS1 MCU MECP2 MECR MESD MFF MGLL MGST3 MICOS13 MICU1 MIEN1 MIF MINK1 MLC1 MLEC MLF2 MOB4 MOBP MOG MPC1 MPC2 MPI MPP2 MPP3 MRTFB MSI2 MT-ATP8 MT-CO2 MT-CYB MT3 MTAP MTARC2 MTCH1 MTCH2 MTCL3 MTDH MTFP1 MTPN MTX1 MTX2 MYADM MYEF2 MYH10 MYH11 MYH9 MYL6 MYO1D MYO5A MYO6 NAMPT NBEA NCALD NCAM1 NCAM2 NCAN NCDN NCEH1 NCKAP1 NCS1 NDRG1 NDRG2 NDRG3 NDRG4 NEBL NEDD4 NEDD8 NEFH NEFL NEFM NEGR1 NF1 NFASC NFU1 NGEF NHP2 NISCH NIT1 NIT2 NLGN2 NLGN3 NME1 NME2 NMT1 NOL3 NOMO1 NONO NOP56 NOP58 NPLOC4 NPM1 NPTN NPTX1 NPTXR NRCAM NRIP3 NRN1 NRP1 NSF NSMF NT5C NTM NTRK2 NTRK3 NUCKS1 NUDC NUDT21 NUDT3 NUMA1 NUMBL NUTF2 OAT OGT OLA1 OLFM1 OMG OPA1 OPA3 OPLAH OSBP OTUB1 OXR1 OXSM OXSR1 P4HB PA2G4 PABPC1 PACS1 PADI2 PAFAH1B1 PAIP1 PAK1 PAK2 PAK3 PALM PALM2AKAP2 PALMD PAM16 PARK7 PCBP1 PCBP2 PCCA PCCB PCLO PCNP PCP4 PDCD6 PDE1A PDE1B PDE2A PDE4D PDIA3 PDIA4 PDIA6 PDK2 PDK3 PDXK PEA15 PEBP1 PEF1 PEPD PEX14 PEX5L PFDN1 PFDN2 PFDN5 PFDN6 PGAM1 PGBD5 PGK1 PGM1 PGM3 PGP PHB1 PHB2 PHF24 PHGDH PHPT1 PI4KA PIGS PIN1 PKP4 PLCB1 PLCH2 PLCL1 PLCL2 PLD3 PLEC PLIN3 PLLP PLPP3 PPIA PPIB PPID PPIF PPM1A PPM1E PPM1H PPME1 PPP1CA PPP1CB PPP1R12A PPP1R3A PPP2R1A PPP5C PPP6R3 PPT1 PRAF2 PRDX1 PRDX2 PRDX3 PRDX5 PRDX6 PREP PRKAG2 PRMT1 PRPF19 PRPS1 PRRT1 PRRT2 PRRT3 PSD PSD3 PSIP1 PSMD1 PSMD2 PSMD3 PSMD4 PSMD5 PSMD6 PSMD7 PSMD8 PSMD9 PSME1 PSME2 PSPC1 PTBP2 PTEN PTGDS PTH2 PTK2 PTK2B PTMA PTN PTPA PTPRA PTPRD PTPRS PUF60 PURA PURB PURG PYCR2 PYGB PYGM QDPR QKI RAB10 RAB12 RAB14 RAB15 RAB18 RAB1A RAB1B RAB21 RAB2A RAB2B RAB35 RAB3A RAB3B RAB3C RAB4B RAB5A RAB5B RAB5C RAB6A RAB6B RAB7A RAB8A RAB8B RAC1 RAC3 RACK1 RAE1 RALA RALB RAN RAP1A RAP1B RAP2A RAP2B RBBP4 RBBP7 RBBP9 RBM39 RCN2 RDH14 REEP1 REEP2 REEP5 RELCH RELL2 REPS1 RFTN2 RGS11 RGS14 RGS7 RHEB RHOA RHOB RHOG RHOT1 RIDA RIMS1 RMDN3 RNF14 RNPS1 RO60 ROBO2 ROCK2 ROGDI ROMO1 RPL14 RPN1 RPN2 RRAS2 RRBP1 RSU1 RTCB RTN1 RTN3 RTN4 RTRAF RUFY3 RWDD1 RYR2 S100A6 S100B SACM1L SAE1 SAFB SAMM50 SAR1A SAR1B SARM1 SARNP SBF1 SCAI SCG2 SCN2A SCN2B SCN9A SCP2 SCRN1 SCRN3 SDHA SDHB SEC13 SELENOO SEPTIN3 SEPTIN4 SEPTIN5 SEPTIN6 SEPTIN7 SEPTIN8 SEPTIN9 SET SF3A3 SF3B1 SF3B3 SFPQ SFXN1 SFXN3 SFXN5 SGIP1 SGSM1 SGTA SGTB SIK3 SIRPA SKP1 SLC12A7 SLC1A4 SLC30A3 SLC32A1 SLC44A1 SLK SMAP1 SNAP91 SND1 SNPH SNRPA SNRPD1 SNRPD2 SNTA1 SNX1 SNX12 SNX2 SNX27 SNX4 SNX6 SORBS3 SPAG1 SPAG9 SPECC1 SPTBN1 SRC SRPK2 SRR SRRM2 SRRT SRSF1 SRSF2 SRSF3 SRSF5 SRSF7 SSBP1 STAM STIP1 STK24 STK39 STMN1 STRAP STRN STRN3 STRN4 STUM STX12 STX1A STX1B STX7 SULT4A1 SV2A SV2B SVIP SVOP SYN1 SYN2 SYN3 SYNC SYNJ1 SYNPO SYNPR SYPL1 SYT1 SYT12 SYT2 SYT7 TBCA TBCB TECR TENM4 TFRC THEM4 THOP1 THY1 TIGAR TIMM10 TIMM13 TIMM22 TIMM29 TIMM44 TIMM8B TIMM9 TIPRL TKFC TKT TLN1 TLN2 TMED2 TMED9 TMOD2 TMX2 TMX3 TMX4 TNPO2 TOM1 TOMM22 TOMM34 TOMM40 TPD52 TPD52L1 TPD52L2 TPM1 TPM3 TPM4 TPP2 TPPP TPPP3 TPR TPRG1L TPT1 TRAF3 TRAP1 TRIM2 TRIM28 TRIM3 TRIM9 TRIO TSFM TSN TSPAN2 TSR2 TTC1 TTC7B TTYH1 TTYH3 TUFM TUSC2 TWF1 TWF2 TXNL1 TXNRD1 TYRP1 U2AF2 UBA1 UBA3 UBA5 UBA6 UBE2K UBE2N UBE2O UBE3A UBFD1 UBL4A UBR4 UBXN6 UCHL1 UCHL3 UFM1 UQCR10 UQCR11 UQCRB UQCRC1 UQCRC2 UQCRH UQCRQ USO1 USP9X VAC14 VAMP1 VAMP2 VAMP7 VAPA VAPB VAT1 VAT1L VBP1 VCAN VCL VDAC1 VDAC2 VDAC3 VGF VPS29 VPS35 VPS45 VPS50 VPS51 VPS53 VTA1 WASF1 WASF3 WASL WBP2 WDFY1 WDR1 WDR13 WDR37 WDR44 WDR47 WDR48 WDR54 WDR7 WDR77 WFS1 WIPF3 WIPI2 WNK2 XPO1 XPO7 YKT6 ZFR ZNRD2 ZYX
Column: mmc5.xlsx-6_Month-Name

Genes (1176): AAK1 ABCB7 ABCD2 ABCE1 ABHD6 ABI1 ABI2 ABR ACAA1 ACAD8 ACAD9 ACADL ACADM ACADS ACAP2 ACAT1 ACE ACLY ACOT7 ACOT9 ACOX1 ACSF2 ACSL1 ACSL3 ACSL6 ACSS2 ACTB ACTC1 ACTN1 ACTN2 ACTN4 ACYP1 ACYP2 ADAP2 ADCY9 ADD1 ADD2 ADH5 ADK ADPRH ADRM1 AGAP2 AGAP3 AGFG1 AGK AGRN AHCY AHSA1 AIFM1 AIMP1 AIMP2 AIP AJM1 AKAP5 ALCAM ALDH2 ALDH5A1 ALDOA ALDOC ALG2 ALYREF AMPD2 AMPH ANK2 ANK3 ANLN ANXA11 ANXA5 ANXA6 ANXA7 AP1B1 AP1G1 AP1M1 AP1S1 AP2A1 AP2A2 AP2B1 AP2M1 AP2S1 AP3B2 AP3D1 AP3M2 AP3S1 AP3S2 APBA1 APBA2 APEX1 APLP1 APMAP APOBEC3H APOE APOO AQP4 ARCN1 ARF3 ARF4 ARF5 ARF6 ARFGEF2 ARL3 ARL6IP5 ARL8B ARMC1 ARMC6 ARPC2 ARPC3 ARPC4 ARPC5 ARRB1 ARSB ASAH1 ASAP1 ASAP2 ASNS ASPA ASPH ASTN1 ATAD1 ATCAY ATG3 ATG7 ATOX1 ATP5F1E ATP5ME ATP5MG ATP5PD ATP5PF ATP5PO ATP6AP2 ATP6V0A1 ATP6V0C ATP6V1D ATP6V1F ATP9A ATXN10 AVL9 BAG5 BAG6 BASP1 BCAS1 BCAS3 BCAT1 BDH1 BIN1 BLMH BOLA1 BPHL BPNT1 BRK1 BROX BRSK1 BRSK2 BSN BTAF1 BUB3 BZW1 C12orf57 C1QB C1QBP C1QC C2CD5 C6orf58 CAB39 CADM1 CADM2 CADM3 CADM4 CALB1 CALB2 CALM1 CALR CALU CAMKV CAND1 CAP1 CAP2 CAPZB CBR1 CBR3 CBR4 CBX3 CBX5 CCAR2 CCN6 CCNY CCSAP CCT6A CD47 CD81 CD82 CD9 CDC37 CDC42 CDC42EP4 CDIPT CDK5 CDS2 CDV3 CELF2 CENPV CHCHD4 CHGB CHMP5 CHMP6 CHP1 CHTOP CIRBP CISD1 CKAP5 CLIC4 CLINT1 CLIP1 CLIP2 CLPP CLVS1 CLYBL CMC1 CNBP CNDP2 CNN3 CNPY2 CNTFR CNTN1 CNTN2 COA3 COA6 COASY COPA COPB1 COPB2 COPG1 COPG2 COPS4 COPS5 COPS6 COPS8 COPZ1 COQ3 COQ9 CORO7 COTL1 COX5A COX5B COX6C COX7C CPLX1 CPLX2 CPNE2 CPNE4 CPNE6 CPNE7 CPSF6 CPT1A CPT1C CRIP2 CRK CRKL CRTC1 CRYAB CRYL1 CRYM CSDE1 CSE1L CSN2 CSN3 CSNK2B CSPG5 CSRP1 CSTF2 CTBP1 CUL2 CUL3 CUL4B CUL5 CUTA CYB5B CYCS CYRIA CYRIB CZIB DBNL DCAF7 DCLK1 DCLK2 DCPS DCTN1 DCTN2 DCTN3 DCTN4 DDAH1 DDAH2 DDB1 DDOST DDX1 DDX17 DDX3X DDX5 DDX6 DECR1 DENR DGKB DGKE DGKG DGKZ DGUOK DHRS1 DHRS4 DHX15 DHX9 DIP2B DLD DLG1 DLG2 DLG3 DLG4 DMAC2L DMD DMXL2 DNAL1 DNM1L DNM2 DNPEP DOCK4 DPP10 DPP3 DPP6 DRG1 DRG2 DTD1 DTNA DUS3L ECI1 ECI2 EEA1 EEF1A1 EEF1B2 EEF1D EEF1G EEF2 EFHD2 EFR3B EHD1 EHD3 EIF1 EIF3A EIF3B EIF3C EIF3D EIF3E EIF3K EIF3L EIPR1 ELAVL1 ELMO2 ELOB ELOC EMC2 ENAH ENPP6 ENSA EPDR1 EPHA4 EPN1 EPN2 ERC2 ERH ERI3 ERP29 ERP44 ETFA ETFB EWSR1 EXOC1 EXOC2 EXOC4 EXOC7 EXOC8 EXOG FAAH FABP5 FABP7 FAF2 FAIM2 FARP1 FAS FBLL1 FBXO2 FDPS FGF12 FHL1 FIS1 FKBP2 FKBP3 FKBP4 FKBP8 FLNA FLOT1 FLOT2 FMN2 FSCN1 FSD1 FUBP1 FUS FXYD1 FXYD6 FXYD7 G3BP1 G3BP2 G6PD GAA GAK GANAB GAS7 GCAT GCSH GDAP1 GDPD1 GET3 GET4 GFAP GGCT GGT7 GIT1 GLOD4 GLRX3 GLRX5 GLTP GMFB GMPPB GMPR GNA11 GNA13 GNAI1 GNAI2 GNAI3 GNAO1 GNAQ GNAZ GNB5 GNL1 GPC1 GPC4 GPD1L GPD2 GPHN GPM6A GPM6B GPX1 GPX4 GRB2 GRHPR GRIA1 GRIA2 GRIA3 GRIA4 GRIK4 GRIK5 GRIN1 GRM2 GRM3 GRM5 GRN GSK3A GSK3B GSTA4 GSTM1 GSTM5 GSTO1 GSTP1 GSTZ1 GSX1 H1-0 H2AX H2AZ1 HACD3 HADHA HADHB HAGH HARS1 HCFC1 HCN1 HDAC6 HDGF HDHD2 HEBP1 HEXB HGS HIBCH HINT1 HINT2 HINT3 HIP1R HK1 HMGB1 HMGCL HMOX2 HNMT HNRNPC HNRNPD HNRNPF HNRNPK HNRNPL HNRNPM HNRNPU HOOK3 HPCA HPRT1 HSBP1 HSD17B10 HSDL1 HSPA9 HTRA2 HTT HUWE1 HYOU1 ICAM5 IDE IDH3A IDI1 IGSF8 ILF2 ILF3 IMPA1 IPO5 IPO7 IPO9 ISCA1 ISOC1 IST1 ITM2B ITM2C ITPA ITPKA ITPR1 ITSN1 IVD JAM3 KCNA1 KCNA2 KHSRP KIAA1217 KIF1A KIF2A KIF3A KIF5B KIF5C KIFAP3 KIFBP KLC1 KLC2 KPNB1 KRT8 KSR1 L1CAM LAMB2 LAMC1 LAMP1 LAMP2 LASP1 LAT2 LDHA LDHB LETM1 LGI1 LGI3 LIN7A LIN7C LMNA LMNB1 LMNB2 LMTK3 LRP1 LRRC7 LSAMP LSM2 LXN LY6E LY6H LYNX1 LYRM4 MACF1 MADD MAG MAGI2 MAL2 MANF MAP1A MAP1B MAP1S MAP4 MAP6 MAPK8IP3 MAPT MARK1 MARK2 MAT2B MATR3 MBP MCCC1 MCCC2 MCEE MCTS1 MCU MECP2 MECR MFF MFN2 MGLL MICU1 MICU3 MIEN1 MIF MINK1 MLC1 MLEC MOB4 MOBP MOG MPC2 MPI MPP2 MPP3 MRTFB MSI2 MT-ATP8 MT-CO1 MT-CO2 MT3 MTAP MTARC2 MTCH1 MTCH2 MTCL3 MTDH MTFP1 MTMR1 MTOR MTPN MTX1 MTX2 MYADM MYEF2 MYH10 MYH11 MYH9 MYL6 MYO1D MYO5A MYO6 NAMPT NBEA NCALD NCAM1 NCAM2 NCAN NCDN NCEH1 NCKAP1 NCS1 NDE1 NDRG1 NDRG2 NDRG3 NDRG4 NEBL NEDD4 NEDD8 NEFH NEFL NEFM NEGR1 NF1 NFASC NFU1 NGEF NID1 NISCH NIT1 NIT2 NLGN2 NLGN3 NME1 NME2 NMT1 NOL3 NONO NOP56 NOS1 NOVA1 NPLOC4 NPM1 NPTN NPTX1 NPTXR NRCAM NRN1 NSF NSMF NT5C NTM NTRK2 NTRK3 NUCB1 NUDC NUDT21 NUDT3 NUMBL NUTF2 OAT OGA OGT OLA1 OLFM1 OMG OPA1 OPA3 OPLAH OSBP OSCP1 OTUB1 OXR1 P4HB PA2G4 PABPC1 PACS1 PADI2 PAFAH1B1 PAIP1 PAK1 PAK3 PALM PALM2AKAP2 PAM16 PARK7 PCBP1 PCBP2 PCBP3 PCCA PCCB PCLO PCP4 PDCD5 PDCD6 PDE1A PDE1B PDE2A PDIA3 PDIA4 PDIA6 PDK1 PDK2 PDK3 PDXK PEA15 PEBP1 PEF1 PEPD PEX14 PEX5L PFDN1 PFDN2 PFDN5 PFDN6 PGAM1 PGBD5 PGK1 PGM1 PGM3 PGP PHB1 PHB2 PHF24 PHGDH PHPT1 PI4KA PIGS PIN1 PIN4 PKP4 PLCB1 PLCH2 PLCL1 PLCL2 PLD3 PLEC PLPP3 PMM1 PMPCB PPIA PPIB PPID PPIF PPM1A PPM1E PPM1H PPME1 PPP1CA PPP1CB PPP1R3A PPP2R1A PPP5C PPP6R2 PPT1 PRDX1 PRDX2 PRDX3 PRDX5 PRDX6 PREP PRMT1 PRPF19 PRPS1 PRR7 PRRT1 PRRT2 PSD PSD3 PSIP1 PSMD1 PSMD2 PSMD3 PSMD4 PSMD5 PSMD6 PSMD7 PSMD8 PSMD9 PSME1 PSME2 PSPC1 PTBP2 PTGDS PTGES2 PTGR2 PTGR3 PTH2 PTK2 PTK2B PTMA PTPA PTPRA PTPRD PTPRS PTS PUF60 PURA PURB PYCR2 PYGB PYGM QDPR QKI RAB10 RAB12 RAB14 RAB15 RAB18 RAB1A RAB1B RAB21 RAB23 RAB2A RAB2B RAB35 RAB3A RAB3B RAB3C RAB4B RAB5A RAB5B RAB5C RAB6A RAB6B RAB7A RAB8A RAB8B RABL6 RAC1 RAC3 RACK1 RALA RALB RAN RAP1A RAP1B RAP2B RBBP4 RBBP9 RBM14 RBM39 RBM8A RBP1 RCN2 RDH14 REEP5 RELCH RFTN2 RGS11 RGS14 RGS7 RGS7BP RHEB RHOA RHOB RHOG RHOT1 RIDA RIMS1 RMDN3 RNF14 RNPS1 ROCK2 ROGDI ROMO1 RPL14 RPN1 RPN2 RPTOR RRAGC RRAS2 RTCB RTN1 RTN3 RTN4 RTRAF RUFY3 RYR2 SACM1L SAE1 SAMM50 SAR1A SARNP SBF1 SCAI SCFD1 SCG2 SCN2A SCN2B SCP2 SCRN1 SCRN3 SDHA SDHB SEC13 SEPTIN3 SEPTIN4 SEPTIN5 SEPTIN6 SEPTIN7 SEPTIN8 SEPTIN9 SET SETD7 SF3A1 SF3B1 SFPQ SFXN1 SFXN3 SFXN5 SGIP1 SGTA SGTB SIK3 SIRPA SKP1 SLC12A7 SLC1A4 SLC25A10 SLC30A1 SLC30A3 SLC32A1 SLC44A1 SLC44A2 SLK SMAP1 SMAP2 SNAP91 SND1 SNPH SNRPA SNRPD1 SNRPD2 SNRPD3 SNTA1 SNX1 SNX12 SNX2 SNX27 SNX3 SNX4 SNX5 SNX6 SORBS3 SPAG1 SPAG9 SPTBN1 SRC SRP14 SRPK2 SRR SRRM2 SRRT SRSF1 SRSF2 SRSF5 SRSF7 SSBP1 STAM STIP1 STK39 STMN1 STRAP STRN STRN3 STRN4 STUM STX12 STX1A STX1B STX7 SULT4A1 SUMO2 SURF4 SV2A SV2B SVIP SYN1 SYN2 SYN3 SYNC SYNE1 SYNJ1 SYNPO SYNPR SYPL1 SYT1 SYT2 SYT7 TACO1 TAOK1 TBCA TBCB TCEA1 TECR TF TFRC THEM4 THOP1 THY1 TIAL1 TIAM2 TIGAR TIMM10 TIMM13 TIMM22 TIMM29 TIMM44 TIMM50 TIMM8B TIMM9 TIPRL TKT TLN1 TLN2 TMED2 TMED9 TMOD2 TMX2 TMX3 TMX4 TNPO2 TOM1 TOMM20 TOMM22 TOMM34 TOMM40 TPD52 TPD52L2 TPM1 TPM2 TPM3 TPP2 TPPP TPPP3 TPRG1L TPT1 TRA2A TRAP1 TRIM2 TRIM28 TRIM3 TRIM9 TSN TSPAN2 TSR2 TTC7B TTYH1 TUFM TWF1 TWF2 TXNL1 TXNRD1 TYRP1 U2AF2 UBA1 UBA3 UBA5 UBE2M UBE2N UBE2O UBE3A UBFD1 UBL4A UBXN6 UCHL1 UCHL3 UFD1 UFM1 UPF1 UQCC2 UQCR10 UQCR11 UQCRB UQCRC1 UQCRC2 UQCRH UQCRQ USO1 USP9X VAMP1 VAMP2 VAMP7 VAPA VAPB VAT1 VAT1L VBP1 VCAM1 VCAN VCL VDAC1 VDAC2 VDAC3 VMA21 VPS16 VPS29 VPS35 VPS45 VPS4A VPS51 VPS52 VPS53 VSX2 VTA1 VTI1B WASF1 WASF3 WASL WBP2 WDFY1 WDFY3 WDR1 WDR13 WDR37 WDR48 WDR54 WDR7 WFS1 WIPF3 WIPI2 WNK2 XPO1 XPO7 YKT6 ZFR ZYX
Column: mmc5.xlsx-9_Month-Name

Genes (37): ATM CAMK2A CAMK2G CDK1 CDK2 CDK5 CSNK2A1 DYRK1A DYRK2 GRK2 GSK3B HIPK2 MAP2K1 MAPK1 MAPK10 MAPK3 MAPK8 MAPK9 MAPKAPK2 MAPKAPK3 MARK1 PAK4 PDK1 PKN1 PLK1 PRKACA PRKCA PRKCD PRKCE PRKCG PRKD1 PRKG2 RAF1 ROCK1 RPS6KA3 RPS6KA5 SGK1
Column: mmc6.xlsx-MixedSex-Name

Genes (28): ATM CAMK2A CAMK2G CDK1 CDK2 CDK5 CSNK2A1 DYRK1A GRK2 GSK3B MAP2K1 MAPK1 MAPK10 MAPK3 MAPK8 MARK1 PAK4 PDK1 PKN1 PLK1 PRKACA PRKCA PRKCD PRKCE PRKCG ROCK1 RPS6KA3 SGK1
Column: mmc6.xlsx-Female-Name; mmc6.xlsx-SexDif-Name

Genes (34): ATM CAMK2A CAMK2G CDK1 CDK2 CDK5 CSNK2A1 DYRK1A GRK2 GSK3B MAP2K1 MAPK1 MAPK10 MAPK3 MAPK8 MAPK9 MAPKAPK2 MAPKAPK3 MARK1 PAK4 PDK1 PKN1 PLK1 PRKACA PRKCA PRKCD PRKCE PRKCG PRKD1 RAF1 ROCK1 RPS6KA3 RPS6KA5 SGK1
Column: mmc6.xlsx-Male-Name

Paper: PMC11465087
